Paper: PMC7193299
Source: Rummagene, which extracts columns of genes from supplementary tables. Genes are given as human symbols even where the study used another organism, and not in the table's order.

Column: JIR2020-2567957.nxml--Core_sequence
Genes (6): HLA-DRB4 HLA-DRB5 HLA-DQA1 HLA-DPA1 HLA-DRB1 HLA-DRB3
